Source: Rummagene, which extracts columns of genes from supplementary tables. Genes are given as human symbols even where the study used another organism, and not in the table's order.

Genes (776): AAK1 ABHD13 ABI2 ACTB ACVR2A ACVR2B ADAM9 ADD1 ADD3 ADNP AEBP2 AGPAT3 AJUBA AKR7A2 ALDOA ALKBH4 ALYREF ANKRD13C ANKRD50 ANKRD52 ANO6 APEX1 APH1A APH1B ARAP2 ARC ARHGAP12 ARHGAP5 ARHGEF26 ARID4B ARL5B ARL6IP1 ARMC8 ASB1 ASCC3 ASPM ASPSCR1 ATF1 ATF7IP ATL2 ATP2A2 ATP2A3 ATP2B1 ATP5PF ATP6V0E1 ATP6V1C1 ATRNL1 ATXN10 ATXN2L ATXN7 ATXN7L3 AUP1 AXIN2 BABAM1 BACH1 BACH2 BAG5 BAP1 BAZ1B BAZ2A BBX BCL7A BEX1 BICD2 BIRC2 BIRC6 BLOC1S6 BLTP1 BMP4 BNC1 BNIP2 BOD1L1 BRAF BROX BRPF3 BRWD1 BSN BTF3L4 BTG2 BTG3 BUD23 C10orf88 C11orf58 C12orf76 C2CD2 C2orf69 C5orf22 CABLES1 CACNB4 CALM2 CAMK2N1 CAMTA1 CAPN15 CARM1 CASP2 CASP7 CCDC137 CCNA2 CCNB1 CCND2 CCNG1 CCNI CCNL2 CCT7 CD164 CDC42SE1 CDC73 CDCA2 CDCA4 CDK12 CDK4 CDK5R1 CDKN1A CDKN1B CDV3 CELF1 CELSR2 CEP44 CERK CFAP97 CFL2 CHAC2 CHD9 CKAP2 CLIC4 CLIP1 CLIP3 CLIP4 CLPTM1L CLTC CMIP CNOT1 CNOT11 CNOT4 CNOT6 COL12A1 COPB1 COQ10B CPD CREBZF CRISPLD1 CSDE1 CSNK1A1 CSNK2A1 CSTF2 CTDSP1 CTNNA1 CTNNB1 CTTN CWC15 CYB5R1 CYP39A1 DAD1 DAPK1 DAZAP2 DCAF17 DCAKD DCLRE1B DDR2 DDX3X DDX51 DDX6 DENND4A DESI2 DFFA DGAT1 DGCR8 DHCR24 DHDDS DHX8 DIPK1A DMPK DMXL1 DNAJC16 DNAJC27 DNAL1 DNM3 DPP8 DR1 DUSP1 DUSP3 DYRK2 E2F1 ECHS1 EFTUD2 EHMT1 EIF1 EIF2AK2 EIF6 ELK4 ELOVL5 EMC10 EML2 EMP2 ENC1 ENPP1 ENPP2 ENTPD7 EPDR1 EPHA4 EPM2A ERAL1 ERI1 ERLIN1 ERO1A ESD ESRP1 EXO1 EXOSC6 FAM114A1 FAM174A FBL FBN2 FBXO28 FBXO30 FHIP1A FHIP2A FLAD1 FMC1-LUC7L2 FNIP2 FOXN2 FUBP1 GAL GALNT1 GAN GAPDH GCLC GDF11 GGH GINM1 GINS1 GLO1 GLYR1 GMPS GNE GOLGA4 GORASP2 GPBP1 GPR176 GPSM1 GRIN2A GRPEL1 GSPT1 GTF2A1 GTPBP3 GUCY1A1 H1-0 H2AX H4C3 HCCS HCFC1 HCFC2 HDAC5 HEATR6 HIF1AN HIPK2 HIVEP1 HLA-DQA1 HM13 HNRNPD HNRNPL HOXB9 HOXC10 HOXC13 HPSE HS3ST3B1 HSPA13 HSPA8 HSPA9 HSPH1 IBTK ICMT IDS IER5 IGFBP4 IKZF5 IMMT INO80D INSRR INTS14 IPO7 IQGAP3 JUN KANSL1 KAT6A KCNG3 KCNH4 KCNJ2 KCTD12 KCTD20 KDM1A KDM3A KDSR KIF14 KIF1C KIF20A KIF21A KIF3A KIF5A KIF5B KIT KLC1 KLF10 KLF6 KLHDC10 KLHL15 KLHL20 KLHL31 KLHL42 KPNA3 KPNA6 KPNB1 LACTB2 LAMTOR1 LAPTM4A LARP1 LARP4B LCOR LDLR LIF LIMK1 LIPT1 LMNA LMNB1 LMO4 LRIF1 LRRC8D LSM14B LTB4R2 LY75 LYN LYPD3 LYPLAL1 MAFK MAMLD1 MANEAL MAP1B MAP2K3 MAP3K1 MAP3K2 MAP3K21 MAP3K9 MAP4K4 MAPK14 MAPK1IP1L MAPK8 MAPK8IP2 MARCHF6 MARF1 MBD2 MBD3 MBNL1 MCL1 MCM9 MCMBP MDM2 MED1 MED23 MED28 MED6 MESP1 MEX3B MFAP1 MFAP3L MFHAS1 MGAT4B MIGA1 MIMS2 MINDY2 MKRN1 MKRN2 MOB1A MOSPD2 MOV10 MRPL42 MSMO1 MTHFD2L MTMR4 MTPAP MTPN MYDGF MYG1 MYL9 NAA50 NAAA NAB1 NACA NAE1 NCKAP1 NDEL1 NDFIP1 NDST1 NDST4 NDUFA11 NDUFAF6 NDUFV3 NEDD4 NEK7 NFATC3 NFE2L1 NFE2L2 NFIC NFKBIA NHSL1 NIP7 NIPA2 NIPAL3 NIPBL NOTCH2 NPTN NR1H2 NR6A1 NSUN7 NT5DC2 NUCKS1 NUFIP2 NUP107 NUP160 NUP214 NUP50 NUP54 OCLN OPA1 ORC2 ORC5 OTUD1 OTUD4 OTUD6B OXNAD1 OXR1 P4HB PABPC1 PANK3 PARPBP PATJ PBRM1 PCDHA9 PCF11 PCGF3 PCTP PDLIM5 PDS5B PDSS2 PEG10 PELI1 PFKP PHC2 PHC3 PHF12 PHF19 PI4K2A PIPOX PKD1 PKD2 PLAG1 PLEKHA6 PLEKHG1 PLEKHG2 PLEKHJ1 PLXNA1 PMAIP1 PNRC1 POFUT1 POGZ POLE3 POLR3G POU2F1 PPIF PPP1R15B PPP2R1B PPP2R3A PRDM11 PRDX1 PRDX3 PRDX4 PRELID3B PRKCD PRKDC PRMT5 PROSER1 PROSER3 PRPF8 PRR12 PRRC1 PRRC2B PRRX1 PRSS12 PSG4 PSMB1 PSME3IP1 PTAR1 PTBP3 PTGFRN PTP4A1 PTPN12 PTPN13 PUM1 PURB PYGO1 R3HCC1L RAB14 RAB18 RAB9A RABEP1 RAD51C RALGAPA2 RAPGEF6 RASA2 RB1 RBBP6 RBM14 RBM23 RC3H1 RCOR1 REEP1 REEP5 REV3L RGMB RHPN2 RIT1 RMND5A RNF103 RNF145 RNF187 RNF213 RNF38 RO60 ROR1 RPL17 RPL27 RPL30 RPL7L1 RPS15 RPS6KL1 RPS9 RRM1 RRM2 RRP12 RTRAF RXFP4 SAE1 SAMD12 SAMTOR SASH1 SATB1 SATB2 SCFD1 SCLY SCML1 SCYL3 SEC22C SEC23A SEC23B SECISBP2L SEL1L SEMA7A SEPTIN11 SETD1B SF3B1 SFPQ SHANK2 SHISA5 SIGMAR1 SIK1 SIN3B SLC16A1 SLC20A2 SLC2A8 SLC30A1 SLC30A7 SLC35F5 SLC39A14 SLC41A1 SLC4A1AP SLC71A1 SLFN11 SMAD7 SMARCA5 SMARCC1 SMARCD1 SMC4 SMC6 SMCO4 SMG7 SMIM13 SNCA SNIP1 SNRK SNRNP40 SNRPA SNRPB SNX1 SNX13 SOBP SOCS5 SOCS6 SORBS3 SPATA13 SPEN SRCAP SREBF1 SRGAP1 SRGN SRP14 SSH1 SSX2IP STAG2 STAM2 STARD3 STARD7 STAT3 STEAP3 STK17A STMN1 SUMO1 SUPT16H SUPT4H1 SURF4 SV2A SYT16 TAOK2 TAPBP TASOR2 TATDN2 TBC1D1 TBC1D20 TBC1D9 TBC1D9B TENT2 TES TFAP2A TGFB1I1 TGIF2 TIMM17A TIPARP TJAP1 TLK1 TM9SF2 TMBIM1 TMBIM6 TMED2 TMED7 TMEM121 TMEM170B TMEM209 TMEM248 TMEM267 TMEM64 TMEM87B TMEM97 TMEM9B TMPO TNFAIP3 TNIP2 TNKS2 TOE1 TOMM70 TOR1A TOR1AIP2 TOR1B TPPP3 TRAF5 TRAM2 TRAPPC10 TRAPPC14 TRIB2 TRIM22 TRIM27 TRIOBP TRIQK TRPS1 TSHZ1 TTF2 TTL TUBB TUBB4B TXLNA TXNDC12 U2AF1 UBAP1 UBB UBE2B UBE2D3 UBE2Q2 UBE2R2 UBE2Z UBE3C UBN2 UBTF UHMK1 ULK1 UNG UPK3B URI1 USO1 USP9X UVSSA VAMP2 VASP VCAN VEZT VGLL4 VPS25 VPS29 WASL WDR26 WDR33 WDR74 XPO1 XPO4 YARS1 YIPF6 YLPM1 YOD1 YRDC YTHDF1 YTHDF3 YY1 ZBTB21 ZBTB4 ZBTB7A ZBTB8A ZBTB9 ZC3H12C ZC3H14 ZCCHC14 ZCCHC3 ZDHHC1 ZDHHC17 ZDHHC20 ZFP36L1 ZFP41 ZFP69 ZFP82 ZFP91 ZFYVE26 ZHX3 ZMAT3 ZNF107 ZNF12 ZNF146 ZNF148 ZNF180 ZNF181 ZNF182 ZNF217 ZNF24 ZNF253 ZNF264 ZNF280B ZNF281 ZNF287 ZNF292 ZNF404 ZNF417 ZNF451 ZNF470 ZNF493 ZNF519 ZNF549 ZNF564 ZNF587B ZNF629 ZNF639 ZNF644 ZNF654 ZNF724 ZNF740 ZNF776 ZNF778 ZNF8 ZNF813 ZNF91 ZNFX1 ZSWIM5 ZSWIM8
Column: 40104_2024_1008_MOESM4_ESM.xlsx-Common_element_EXCL_OF-EVS-Unnamed_6

Genes (247): ABCA1 ABHD17C ADGRL2 AHDC1 AKT1 ALG1 ANGEL2 ANKRD12 ANKRD50 AP3S2 ARC ARFGEF1 ARHGAP1 ARHGAP12 ARIH2 ARPIN-AP3S2 ARRDC3 ATG14 ATG2B ATMIN ATXN7 B4GALT1 BCL3 BCL7A BMP3 BRD9 BTG1 C6orf132 CALM1 CAMSAP2 CAPRIN2 CASZ1 CBX5 CBX7 CCDC80 CCN2 CD22 CEP170 CEP43 CEP55 CERCAM CFL2 CHD9 CHEK2 CIT CLVS2 COX10 CREB3L2 CREBL2 CUL5 DAD1 DCC DCP2 DCUN1D3 DDX3Y DEF8 DENND6A DEPDC1 DGKH DHX40 DIP2A DMXL2 DPYSL2 EHD1 ELL2 EOGT EPS15 ESR1 ETV3 FBLIM1 FBXO10 FBXO48 FBXO8 FNDC3A FOXQ1 FRS2 FZD6 G6PC1 GAK GATAD2B GDNF GNPTAB GPAM GRB10 GRK6 HADHB HDAC4 HECW2 HIC1 HIPK2 HOMER1 IDNK IKZF1 IL6 INO80 ITGA2 ITPR1 JARID2 JAZF1 KAT2B KATNAL1 KDELR2 KIF13A KIF3A KIT KITLG KLF13 KLHDC2 KLHL11 KLHL3 MACF1 MAP3K14 MAP3K9 MAVS MBD3 MBNL3 MCC MCRIP2 MEF2A MFF MFSD6 MID1IP1 MIER1 MIGA1 MIGA2 MLLT10 MMGT1 MTHFD1 MTMR12 MTX3 MXD1 MYC MYCN NACC1 NAPB NDRG1 NICN1 NIPA1 NPEPL1 NUS1 OCRL ODF4 OTUD4 PAFAH1B2 PALM2AKAP2 PDRG1 PFN1 PGK1 PHLPP1 PKNOX1 PLAU PLEKHF2 PLXNC1 POLI PRICKLE2 PRKN PRMT5 PRR14L PRRC2C PRUNE2 PTCD2 PTPRB PTPRG PURG RAB13 RAB1A RAB34 RAB5B RAP1A RAP1B RAP2C RAPGEF4 RAPGEF6 RASSF5 RBBP8 RBM20 RBM25 RBM38 RLIM RNF216 RPF2 RPS4Y1 RPS6KA5 RRAS2 S1PR2 SBF2 SDE2 SEC61A1 SEC63 SFTPA1 SH3KBP1 SLC12A7 SLC25A12 SLC27A1 SLC37A1 SLC38A2 SLC46A1 SMARCA2 SMOC1 SPART STAT5B STX16 TAF4 TENT2 TENT5C TF TFB1M TLR2 TMEM106B TMEM117 TMEM138 TMEM87A TMEM9B TMTC1 TNF TNFAIP3 TNFRSF11A TNFRSF1B TNIP1 TNKS TNPO2 TP53INP1 TRIM33 TRIM37 TRPC3 UBL3 UBN2 USP13 VAMP1 VPS26C WBP4 WDFY3 WDR1 WDR26 WNK3 WNT10A WNT7B XIAP XPO5 YY1 ZBTB47 ZBTB7B ZFYVE26 ZNF154 ZNF526 ZNF544 ZNF618
Column: 40104_2024_1008_MOESM4_ESM.xlsx-Common_element_EXCL_OF-EVS-Unnamed_8

Genes (296): ABHD14B ABHD5 ACBD5 ACSL4 ACTB ADIPOR2 ADRM1 ADSS2 AFF1 AFTPH AGPAT5 ALG2 AMMECR1L ANKIB1 ARAP2 ARHGEF26 ARL8A ARMC8 ARPP19 ATG16L1 ATG5 ATP6V0E1 ATP6V1B2 ATPAF1 ATXN1 AZIN1 BAMBI BCL2L11 BCL7B BEND3 BLCAP BMPR2 BRWD1 BRWD3 BTBD7 BTF3L4 C2orf42 CAB39 CAMSAP1 CAMTA1 CBY1 CC2D1A CCDC137 CCNA2 CCND1 CCND2 CCNL1 CCNT2 CCSER2 CD164 CEMIP2 CEP350 CGAS CHEK1 CHERP CLIC4 CLIP1 CLOCK CNOT4 CNOT6 CNOT7 COQ10B CREBRF CYP2U1 DBN1 DCAF7 DDX3X DDX6 DICER1 DLG5 DNMT1 DSN1 DUT DYNC1LI2 E2F8 EEIG1 EFR3A EIF4A2 EIF4E2 ELMOD2 ELOVL5 ENPP4 ENPP5 EPN2 ERBB4 ERCC4 ESYT1 EVI5L EXOC7 FAS FBXO28 FKBP15 FN3KRP FOXP1 FRMD6 FXR1 FYRD1 G3BP2 GET3 GFPT1 GIGYF1 GINS1 GIT2 GMFB GPR137B GRSF1 GSKIP H4C14 H4C15 HBP1 HIPK3 HNRNPF HNRNPU HNRNPUL1 HOXA5 HPRT1 IMPDH1 KCNJ2 KCTD10 KHDC4 KLHL20 KLHL42 KPNA6 LCLAT1 LDLR LIN9 LMLN LONRF1 LZIC MALT1 MAP2K3 MAP3K1 MAPK1 MAPK14 MB21D2 MBD4 MBNL1 MBNL2 MECP2 MED12L MLEC MOB1B MPRIP MRPL17 MRTFB MSMO1 MTF2 MTMR6 NACC2 NF1 NFATC2IP NFIA NFIB NPTN NR4A2 NRBF2 NRBP1 NUFIP2 NUP54 OTUD1 OTUD7B PABPC4L PAICS PATL1 PCDH10 PDE4A PFN2 PGM2L1 PHF13 PHLDA3 PIGS PIK3R3 PNRC1 POGZ PPARA PPP1R15B PPP2R5E PPP6R1 PPTC7 PRKAA1 PRKACB PRRG4 PSAP PTBP2 PTEN QKI RAB14 RAB18 RAB21 RAB2B RAB8B RACGAP1 RAF1 RAN RAPGEF2 RASA1 RASSF2 RCOR1 REEP3 RELCH RGL1 RHOB RNF11 RNF111 RNF167 RNF4 RNF44 RORA RRAGD SACK1D SAMD8 SATB1 SCD SECISBP2L SEL1L SEMA4C SEPHS2 SERBP1 SERINC3 SESN3 SF3B3 SGK1 SHCBP1 SIVA1 SKIL SLC30A7 SLC48A1 SLC6A8 SLC7A11 SLC9A1 SLC9A6 SMAD4 SMAD5 SMG1 SNX17 SNX5 SOCS1 SOCS3 SOX4 SOX6 SPATA2 SPTSSA STK38 STK4 STOX2 STX12 STX6 SUZ12 TGFBR2 TGIF1 TGOLN2 THBS1 TMBIM6 TMEM64 TMOD3 TNFRSF10B TNFRSF12A TNRC6A TNRC6B TP53 TRAK2 TXLNG UBE2A UBE2D3 USP37 USP8 VAMP3 VPS37A VPS37B VPS4B WAC WASL WBP2 WDR20 WDR45B WNK1 YTHDF1 ZBTB18 ZBTB4 ZDHHC18 ZDHHC7 ZFAND5 ZFYVE9 ZIC5 ZMAT3 ZMYND11 ZNF107 ZNF134 ZNF138 ZNF217 ZNF367 ZNF644 ZNF680 ZNF721 ZNF772 ZNF800
Column: 40104_2024_1008_MOESM4_ESM.xlsx-Common_element_EXCL_OF-EVS-Unnamed_9

Genes (838): ABCB7 ABCG1 ABR ABTB3 ACD ACP1 ADARB1 ADD3 ADGRL2 ADNP AEN AFF4 AGFG1 AGPAT3 AHNAK AHR AKAP11 AKT2 ALDOA AMOTL1 ANAPC5 ANKRD17 ANLN AP1B1 AP2B1 AP2M1 APP AREL1 ARHGAP11A ARHGAP19 ARHGAP22 ARHGAP35 ARHGAP5 ARHGEF18 ARID1A ARID2 ARID4B ARK2C ARK2N ARL10 ARL6IP1 ARPC1A ASB6 ASNS ASXL2 ATF2 ATG9A ATL2 ATP11A ATP11B ATP2A2 ATP2B4 ATP6V1G1 ATXN1L ATXN7L1 AUH B2M B3GNT5 B4GALT3 B4GALT5 BACH1 BAG5 BAZ1B BBX BCAS4 BDKRB2 BEND4 BFAR BICD1 BRAF BRD1 BRK1 BROX BTBD3 BTG2 BTG3 BUB3 C12orf76 C18orf54 C1RL C21orf91 C2orf69 C4orf33 C5orf22 C5orf24 C6orf136 C6orf62 C6orf89 CACUL1 CADM4 CALCRL CALD1 CALM2 CALU CAPZA1 CASP10 CAV1 CBX6 CCAR2 CCDC12 CCDC126 CCDC47 CCM2 CCN1 CCNB1 CCNE2 CCT5 CCT8 CD46 CD47 CD55 CDC50A CDK14 CDKAL1 CDKN1A CDS1 CELSR1 CENPF CENPN CEP104 CGGBP1 CGN CHAC1 CHD2 CHIC1 CHM CHMP4B CIAO1 CISD3 CITED2 CLIP4 CLN6 CLTC CMC2 CNBP CNIH3 CNIH4 CNOT1 CNOT9 COBLL1 COG5 COL1A2 COL3A1 COL6A2 COLGALT1 COPS4 COX16 COX6A1 CPD CPEB2 CRCP CRIM1 CRIPTO CSF2RB CSMD1 CSNK1A1 CSRNP3 CSTF2T CTCF CUX1 CYB561D1 CYLD CYSTM1 DAZAP2 DCAKD DCUN1D4 DDIT4 DDRGK1 DDX1 DDX17 DDX21 DDX5 DEDD2 DEGS1 DEK DEPDC1B DERL1 DHRS3 DHX33 DIPK1A DIS3L2 DIXDC1 DLG1 DNAJA1 DNAJA2 DNAJB14 DNAJC7 DNAJC8 DNAL1 DPYSL5 DR1 DSE DSEL DST DTL DUSP5 DUSP7 DYNC1H1 DYRK1A E2F2 E2F3 E2F7 EAF1 ECE2 EDARADD EDEM1 EED EEF2KMT EIF1AD EIF1AX EIF2A EIF2AK1 EIF4G2 EIF4G3 ELAVL1 ELF1 ELK4 ELOA ELP2 EMC10 ENC1 ENTPD4 EPC1 EPHA4 ERBIN ERLIN1 EWSR1 EXOSC7 EXOSC8 EXTL3 F2R F3 FAM114A1 FAM13C FAM162A FAM168A FAM171B FAM217B FAM241A FAM91A1 FANCC FASTK FASTKD5 FBL FBN2 FBRSL1 FCRLA FEM1A FEM1B FEM1C FERRY3 FGF2 FGF7 FGFR2 FHIP1A FHIP2A FICD FLCN FLRT2 FMR1 FN1 FOXF2 FOXP2 FUT4 FYN FZD5 G0S2 G2E3 GAA GABARAPL1 GALNT18 GART GATA6 GATAD1 GCLC GCSH GEMIN7 GID4 GLCE GLS GMEB2 GNAI3 GOLM1 GOLM2 GPBP1 GPBP1L1 GPCPD1 GPR176 GRIK3 GSK3B GSPT1 GTF2A1 GTF2H1 H2BC11 H2BC5 H3-3B HAPSTR1 HAT1 HBS1L HCFC1 HCFC2 HDAC1 HDAC5 HDLBP HECTD1 HECTD3 HEMK2 HIF1A HIPK1 HM13 HMBOX1 HNRNPA1 HNRNPC HNRNPLL HOXA9 HOXB3 HOXB9 HSP90B1 IARS1 ID4 IER3IP1 IGF1R IGSF3 IL10RB IL1R1 INA INF2 INHBA INTS14 IP6K1 IP6K2 IPO7 IRF2BP2 IRF4 ITGB1 ITGB8 ITM2B ITPR2 IVNS1ABP JADE1 JMY JUND KANSL1 KBTBD2 KBTBD8 KCNQ5 KDM2A KDM5B KDM6A KHDRBS1 KIAA0825 KIAA0930 KIF18B KIF2A KIFBP KLF10 KLF12 KLHL15 KMT2A KMT2C LAMC1 LARS1 LBR LDAF1 LEMD3 LGALSL LIF LMTK2 LPGAT1 LRCH1 LRCH3 LRIG3 LRP8 LRRC8B LRRTM4 LSM4 LTN1 LTV1 LY75 LY75-CD302 MANF MAP3K2 MAP3K21 MAP4 MAP4K5 MAPK8 MAPRE3 MARCHF7 MARCHF9 MARK1 MAT2A MATN3 MAZ MBD2 MBD6 MBOAT7 MBTPS2 MDM2 MED13 MED13L MED21 MED28 MEX3B MEX3C MFHAS1 MFSD2A MGAT4A MGRN1 MICAL3 MID1 MIER3 MINDY2 MINK1 MLX MMS22L MOCS3 MORC3 MOSMO MOSPD2 MREG MRPS2 MSI2 MT-ND5 MTCL2 MTF1 MTPAP MTRR MXRA7 MYH10 MYLIP NAA15 NAA25 NAPEPLD NAV1 NCBP2 NCDN NCKAP1 NCOA3 NCOA4 NDFIP2 NDUFB2 NFE2L2 NFIC NFX1 NIPAL2 NIPBL NKAPD1 NMT2 NOP58 NPTX1 NR2C2 NR3C2 NRARP NRDE2 NSD3 NSMAF NT5C2 NUDT19 NUDT21 NUP133 NUP35 NUP58 OGA OGG1 OLIG2 PACS1 PAFAH1B1 PARD3 PARD6B PARM1 PCDH7 PCDH9 PCDHA9 PCLAF PCNA PDCD10 PDCD6IP PDLIM5 PDS5A PDSS1 PEDS1 PEDS1-UBE2V1 PELI1 PFDN4 PGAP2 PHACTR1 PHAF1 PHC3 PHF12 PHF20 PHF6 PHIP PHLDA1 PHTF2 PI4KB PIGBOS1 PIGW PIK3R5 PIKFYVE PJA2 PKM PLAG1 PLCL1 PLEKHA1 PLXNA4 PMEPA1 POLG POLR2A POLR2B POP7 POU2F1 PPARD PPIL1 PPM1A PPP2R1B PPP2R2A PPP2R5A PPP3R1 PPP4R3A PPP6R3 PRC1 PRDM2 PRDM5 PREPL PRKAR2A PRKCZ PRKD3 PRKX PROSER1 PRPF8 PRRT3 PSMA4 PSME3 PTAR1 PTGES3 PTGS2 PTP4A2 PTPA PTPN4 PTX3 PUM1 PUM2 PURA PURB PWP2 PYGO2 RAB23 RAB2A RABGGTB RACK1 RAD51B RADX RANBP6 RAP2B RASSF3 RBBP9 RBCK1 RBM14 RC3H1 RC3H2 RCAN3 RCHY1 RDX RECK RERE REST REV1 REV3L REXO1 RGMB RICTOR RNF139 RNF145 RNF220 RNMT RO60 RPA2 RPL15 RPL27A RPP30 RPS23 RPS3 RRAGC RRM1 RSPRY1 RTL10 RTRAF RUNX2 RYR2 S100PBP S1PR1 SAAL1 SACK1G SALL1 SAMD12 SAMHD1 SAMTOR SAR1A SAR1B SCML1 SDAD1 SDC1 SEC11A SEC13 SEC24C SERINC1 SERINC5 SERPINE2 SERTAD2 SETD5 SF3A1 SFT2D2 SH2D3C SH3BP5L SIM2 SIN3B SIPA1L1 SIPA1L2 SKA2 SKIDA1 SLAIN1 SLC25A19 SLC25A44 SLC2A13 SLC30A4 SLC31A2 SLC35D1 SLC35E1 SLC35F1 SLC39A4 SLC39A8 SLC49A4 SLC67A2 SLC6A11 SLC6A6 SLC9A2 SLF2 SLFN11 SLIRP SLMAP SMAP1 SMARCA5 SMARCD2 SMCHD1 SMYD2 SNAI2 SNPH SNX3 SOCS4 SOCS5 SOCS7 SON SORT1 SOX11 SPHK2 SPOPL SPRED2 SPRYD3 SPRYD4 SRCAP SRP54 SRPK2 SRSF11 SRSF4 SRSF6 ST3GAL5 STARD3NL STK24 STK26 STK35 STRN3 STT3B STX11 STYX SUPT7L SV2A SYBU SYN2 SYNCRIP SYPL1 TAB2 TAF3 TANGO2 TAOK1 TASOR2 TBC1D10B TBC1D13 TBC1D25 TBC1D4 TBPL1 TCF7L2 TECR TET3 TGFBI TGFBRAP1 TIA1 TIMM21 TIMM23 TIMM29 TIPARP TIPIN TJAP1 TK2 TLN1 TLR10 TM9SF3 TMEFF1 TMEM127 TMEM132B TMEM167B TMEM245 TMEM25 TMEM250 TMEM267 TMEM45A TMTC3 TMX4 TNPO1 TNRC6C TOGARAM1 TOMM22 TOR1AIP1 TOR1AIP2 TPD52 TPM4 TPRG1L TRAPPC10 TRIM11 TRIM23 TRIM26 TRIM28 TRIM39 TRIP12 TSC22D2 TSHZ3 TSPAN12 TSR1 TTC9 TUB TUBA1C TWF1 TWIST2 TXLNA UACA UBA52 UBAC2 UBE2D2 UBE2Q1 UBE3D UBE4A UBQLN1 UBQLN2 UCHL1 UCHL5 UGCG UHMK1 URGCP-MRPS24 USP12 USP14 VANGL1 VAPA VAPB VCPIP1 VGLL4 VPS35 VPS45 VTI1A WARS1 WBP1L WDR18 WDR33 WDR44 WDR54 WNT3 WTAP XDH XPO1 XPO4 YAF2 YAP1 YARS2 YBX1 YIPF6 YOD1 YTHDF3 ZBED5 ZBTB10 ZBTB14 ZBTB21 ZBTB34 ZBTB37 ZC3HAV1 ZDHHC6 ZER1 ZFHX3 ZFP62 ZFP91 ZMYM2 ZNF117 ZNF17 ZNF180 ZNF181 ZNF227 ZNF23 ZNF24 ZNF264 ZNF267 ZNF280B ZNF287 ZNF304 ZNF317 ZNF324 ZNF354B ZNF430 ZNF45 ZNF460 ZNF503 ZNF516 ZNF518A ZNF557 ZNF562 ZNF567 ZNF583 ZNF584 ZNF621 ZNF678 ZNF703 ZNF704 ZNF711 ZNF718 ZNF726 ZNF736 ZNF738 ZNF805 ZNF83 ZNF92 ZNRF3 ZRANB1
Column: 40104_2024_1008_MOESM4_ESM.xlsx-Common_element_EXCL_OF-EVS-Unnamed_10

Genes (648): AAAS ABCA13 ABCF2 ABHD11 ABHD2 ABL1 ACACA ACIN1 ACTB ACTN1 ACTR2 ACTR8 ADAM12 ADAM17 ADARB1 ADH5 AGPAT5 AHI1 AIG1 AKNAD1 ALMS1 ANK3 ANKFY1 ANKRD27 ANO6 ANXA2 AOPEP AP2A2 ARB2A ARHGAP17 ARID1A ARL6 ARL6IP1 ARNT ARPC1B ARSG ASAP2 ASB2 ASPM ATAD1 ATM ATOSA ATP1B1 ATP5F1B ATP6AP1 ATP6V0E1 ATP6V1H ATR ATXN7L1 AURKAIP1 AUTS2 AVL9 AXIN1 BAG6 BAP1 BCAS2 BCAS4 BCL11B BCL2L1 BIRC6 BKGD BLCAP BLOC1S5 BMI1 BMP1 BMX BRD7 BRF2 BTBD2 BTBD7 BUD31 C19orf12 C1orf159 C3orf52 CAMTA1 CAP1 CAPZB CARD11 CASS4 CBL CBX1 CBX8 CCDC71 CCDC74A CCDC74B CCDC80 CCDC88C CCNF CCNL2 CCZ1B CD163L1 CD44 CD99 CDC42BPA CDC42EP3 CDH2 CDK11A CDKN2AIP CENPO CFAP251 CFAP97 CHCHD2 CHD2 CHD8 CHKB CHST5 CLCF1 CLEC16A CLIP2 CLSTN1 CNDP2 CNOT1 COPS2 COX15 COX7A2L CPOX CPSF1 CREB3L1 CREBBP CSDC2 CTNNA1 CTNNAL1 CTNND2 CUL3 CYB5R3 CYP24A1 DAPK1 DCAF5 DCAF8 DCAKD DCBLD2 DCP2 DDX6 DEAF1 DENND11 DGAT2 DGKZ DHCR7 DIABLO DIS3L2 DKK2 DLG1 DMTF1 DNAJA4 DNAJC11 DNAJC2 DNHD1 DNMT1 DNPEP DNTTIP2 DOCK10 DOCK9 DOK1 DPM2 DPYSL3 DST DUSP18 EARS2 EBP EDEM3 EEF1G EEIG2 EFNA1 EFNB2 EFTUD2 EGFR EIF2A EIF2B1 EIF2B5 EIF3E EIF4A2 EIF4G1 EIF4G3 ELAVL1 ELOVL6 EMB EPC1 EPHB2 ERLIN1 ERMP1 EXT1 EZR FADS1 FADS2 FAM13B FAM217B FBN2 FBXO41 FBXW2 FERMT2 FKBP10 FKBP1A FLNA FLNB FNBP4 FNIP1 FOXK1 FOXN2 FOXO3 FOXP1 FRMD4A FSHR FUBP1 FYCO1 GAB2 GALNT18 GALNT4 GASK1B GIT2 GLDN GLG1 GLI2 GLIS3 GLMN GMDS GNA12 GNAS GNB4 GOLGA3 GOLGB1 GOLPH3L GPM6A GPR157 GPRC5B H2BC12 HARBI1 HBS1L HDAC8 HDGF HEATR1 HFM1 HIPK2 HIVEP3 HJURP HLA-A HLA-E HLCS HMGA1 HMGB1 HMGXB4 HNRNPA1 HNRNPA1L2 HOXB3 HP1BP3 HPS4 HS6ST2 HSPG2 ICA1L ICMT IER3IP1 IFFO2 IFNAR2 IGF1R IKBKB IMMP2L IMPDH2 INHBA INTS1 IPO5 IPO8 ITGAV ITPK1 IWS1 JCAD KBTBD2 KCNK6 KCNMA1 KDM6A KIAA0319L KIAA1549 KIF15 KIF21B KIRREL3 KLF12 KLHL13 KLHL31 KMT2A KMT2D KMT5A KSR1 KSR2 L3MBTL1 LAMB3 LANCL1 LANCL2 LARS1 LASP1 LEF1 LGR4 LMNB1 LNPEP LRIG1 LRRC28 LRRFIP1 LTBP4 LYPD6B LYRM2 MAFG MAGED4B MAML2 MAP2K3 MAP2K7 MAP3K11 MAP3K5 MAP3K9 MB21D2 MBNL2 MBOAT2 MCM3AP MDM2 MEA1 MEIS2 MET MFN2 MID1 MITF MKI67 MLX MMP16 MNT MORC2 MRPL13 MRPL43 MRPS18A MRPS2 MRPS27 MSC MSL1 MTMR10 MTMR3 MTMR4 MTOR MTR MYO10 MYO1D MYO5B MYORG NACC1 NAMPT NANP NAPRT NAV1 NDUFS1 NECTIN2 NEDD9 NFE2L1 NHP2 NHSL1 NIPA2 NLRC5 NMRAL1 NOSIP NPLOC4 NPTN NR6A1 NRP1 NSF NUAK2 NUDT5 NUP214 NUP93 ODC1 OIP5 OXNAD1 PABPC4 PACS1 PAK2 PALLD PAM PANK3 PARD3 PARP16 PARP4 PAWR PCBP2 PDCD4 PDCD6 PDE6D PDGFRA PDIA6 PDLIM7 PDZD8 PEDS1 PFN2 PHC2 PHF19 PHIP PI4KA PIK3C2B PIP4K2A PIP4K2B PITRM1 PKM PLEKHA5 PLS3 PMPCB PNPLA8 POLM POLR1A POM121 POU2F2 PPARD PPARG PPIA PPP1R21 PPP2R5E PRELID1 PRKAG1 PRKAR1B PRKCA PRKG1 PRLR PRPF8 PRRC2A PRUNE1 PSD3 PSME4 PTCH1 PTGFRN PTK7 PTP4A2 PTPN11 PTPN14 PTPRG PTPRK PUF60 PURB PXDC1 QRICH1 RAB30 RAI14 RANBP3 RARS2 RASA4 RASEF RBBP9 RBM18 RBM4 RBM6 RBPJ RC3H1 REEP5 RET REV3L REXO2 RFC1 RFT1 RFWD3 RFX5 RFXAP RHBDD1 RHOB RHOQ RIGI RIMKLB RIPOR1 RIT1 RNF10 RNF170 RNF4 RNMT RNPS1 RORA RPL12 RPL15 RPL21 RPL3 RPL8 RPP25 RPS13 RPS18 RPS25 RPS6KA3 RREB1 RSBN1 RUNX3 SACK1E SACS SALL3 SAP130 SARM1 SBNO1 SCAPER SCRN1 SDC3 SDF4 SEC16A SEC24A SEC31A SEMA3G SEMA4D SEMA5A SERPINB6 SETBP1 SFPQ SFSWAP SGPL1 SH3BP1 SH3GL1 SH3KBP1 SHISAL1 SHROOM2 SIAH2 SIK2 SIKE1 SIN3A SIRT6 SLAIN2 SLC10A7 SLC11A2 SLC1A5 SLC20A2 SLC25A15 SLC30A5 SLC35E2B SLC35F5 SLC35H1 SLC39A10 SLC39A9 SLC45A3 SLC7A11 SMARCB1 SMO SMYD3 SNAPIN SNRPD3 SNTB1 SNX4 SORT1 SOST SP1 SP100 SPIRE1 SQSTM1 SRA1 SREBF2 SRRM4 SRRT SRSF10 SRSF9 SS18 SSH1 ST3GAL2 ST6GAL1 STAM2 STARD4 STAU1 STIP1 STK24 STRN4 SULF2 SUMF2 SUPT16H SUSD4 SYT11 SZRD1 TAF5L TBC1D3C TCOF1 TCP11L2 TENT4A TEX9 TFDP2 TFF1 TFIP11 TFRC TGFBR3 TGFBRAP1 THOC2 THTPA THUMPD1 TIMM10B TLN1 TM4SF1 TMBIM6 TMCO6 TMEM101 TMEM14A TMEM222 TMEM259 TMPRSS3 TNIP2 TNRC18 TOP2A TPM3 TPR TRAK2 TRAPPC1 TRIM39 TRIM5 TRIM65 TRPS1 TSPAN14 TSPAN18 TSPOAP1 TTC33 TTI1 TTYH3 UBE2D3 UBE2G2 UBE2V1 UBE2W UBN2 UBP1 UBR7 UCK2 UGGT2 UNC5B USP34 USP47 VAV2 VCF1 VEGFC VEZF1 VOPP1 VPS53 WARS1 WDHD1 WDR1 WIPF2 WNT5A XKR6 YTHDF1 YWHAB ZBTB24 ZBTB9 ZC3H13 ZC3H18 ZC3H4 ZC3H8 ZCCHC14 ZFAT ZFP91 ZFYVE26 ZNF3 ZNF354C ZNF407 ZNF41 ZNF496 ZNF500 ZNF566 ZNF608 ZNF652 ZNF776 ZNF813 ZNF827 ZSCAN5A ZXDC
Column: 40104_2024_1008_MOESM4_ESM.xlsx-Common_element_EXCL_OF-EVS-Unnamed_12

Genes (152): AKAP8 ANKRD10 ANKRD52 APC ARPP19 ATL2 ATP2B4 ATXN1 BIRC5 BLOC1S6 BTF3L4 BTG2 CACUL1 CCDC6 CCND3 CDK6 CDKN1B CNNM2 CNTNAP2 COA1 COL1A1 COL4A1 COPS3 CORO1C CTSB CUX1 DAZAP1 DDX17 DENND6A DICER1 EEF1D EID2B EIF2S3 ELL2 EMC7 ETNK1 ETS2 FAT1 FBXL4 FBXL5 FN1 FNDC3B GAPDH GDE1 GFPT1 GHITM GJA1 GLCE GNAI2 GNB1 GPBP1L1 GSPT1 H2AX HECTD2 HMGB2 HNRNPA3 HSP90B1 IGF2R ITGB1 ITM2C JARID2 KATNAL1 KLF10 KLF9 KLHL21 LARP4B LOXL2 MANBAL MARCKS MBNL1 METTL8 MFAP3 MIDEAS MPRIP MTHFD1L MTPAP NAA15 NCOA4 NDUFA6 NFATC3 NHSL3 NRAS NSD1 NUFIP2 NUP210 OBI1 OLIG2 OSER1 OTUD7B PAIP2 PDIA4 PEDS1-UBE2V1 PGAP2 PHC3 PKP4 POC1B-GALNT4 POGK POLR2A PPP1CC PPP2CB PPP2R2A PPP6C PRKDC PRRC2C PTP4A1 PUM2 RAB1A RARA RBM5 RCHY1 RHOA RICTOR RNF38 ROBO1 RPL35 RSF1 RSL1D1 RUNX2 S100A11 SATB2 SEPHS1 SERINC3 SFRP2 SFT2D2 SHMT1 SHOC2 SLC25A36 SLC38A1 SNAI2 SP3 SPAG9 SPOPL SREK1 SSR1 SV2A TERF2 TMEM64 TOB1 TPD52 TTC21B UBAP2 UBE2H UCHL1 UGP2 USP22 VAT1 VCAN ZFX ZNF317 ZNF609 ZNF711 ZZEF1
Column: 40104_2024_1008_MOESM4_ESM.xlsx-Common_element_EXCL_OF-EVS-Unnamed_13

Genes (575): ABI3BP ACER2 ACTA2 ADAM9 ADAT3 ADIPOR1 ADNP ADNP2 ADO ADRB1 AEN AFF1 AFG2A AGFG1 AGPAT3 AGTRAP AHCYL1 AHR AK2 AKNA AKT3 ALKBH5 ANKHD1-EIF4EBP3 ANKLE2 ANKRD12 ANKRD17 ANKRD36C ANKRD50 ANLN AOX1 AP1G1 AP1S2 AP2M1 APOL6 APPL2 AQP3 ARF6 ARHGAP35 ARHGEF11 ARHGEF40 ARID4B ARIH1 ARL13B ARL4C ARL6IP5 ARL8A ASCC3 ASH1L ATAD2 ATF7IP AZIN1 B2M B4GALT4 BAX BAZ2B BBX BCL11A BCL3 BCL9 BMAL2 BPNT2 BRPF3 C11orf24 C12orf75 C18orf54 C2orf69 C5orf24 C6orf120 C6orf62 CA2 CACNA1C CALD1 CAMK2N1 CATSPERB CBX6 CCDC71L CCDC89 CCN1 CCN2 CCND1 CCND2 CCNE2 CCNG1 CCNI CCNT1 CCSAP CCT8 CD46 CDC42SE2 CDCA7L CDK12 CDKN1A CEBPB CEBPG CELF2 CENPN CENPQ CEP55 CEP97 CHAC1 CHD6 CILK1 CITED2 CKB CLASP1 CLIP1 CNIH1 CNOT2 CNOT7 COG1 COL5A1 COLGALT1 COQ10B COX6A1 COXFA4 CPLANE1 CRKL CSDE1 CSNK2A1 CSTF2T CTBP1 CTCF CTTNBP2 CTTNBP2NL CXADR CXXC5 DBF4 DBNL DCBLD1 DCDC2 DCTN5 DDAH1 DDI2 DEK DESI2 DHX15 DNAJC18 DNAJC3 DNAJC8 DNALI1 DUSP3 DYRK1A DYRK3 E2F8 EAF1 EDRF1 EEF2 EFR3A EFS EID3 EIF4G2 ELF1 ELF2 ELOVL5 ENC1 EP300 EPHA5 ERBB4 ERCC6 ETS1 EXD2 FA2H FAM114A1 FAM171B FAM3C FAR1 FASN FASTKD5 FBXO5 FBXO8 FBXW11 FERRY3 FGF2 FICD FIGNL1 FLRT2 FNBP1 FOSL1 FOXM1 FTH1 GAA GATA3 GATC GDF11 GDI1 GEM GFOD2 GIGYF1 GLB1L3 GLE1 GNAI3 GOLGA4 GOLGA8A GP2 GPATCH2L GPR137C GPR161 GPR63 GRIK3 GRINA GRIP1 GRK3 GRPEL1 GSTO2 GTF2A1 GTPBP10 GTPBP4 GUCD1 H1-10 H1-2 H2AC6 H2BC11 H4C3 H4C5 HAT1 HCFC1 HEBP1 HECTD3 HEG1 HIF1A HIVEP2 HNRNPA2B1 HNRNPF HNRNPH1 HNRNPUL1 HOXD10 HS6ST3 HSP90AA1 HSPA14 HYCC2 IDH3A IFIT5 IGF2 IGF2BP1 IGFBP3 IGFN1 IGSF10 IKZF4 INO80D INSIG1 IP6K1 IRF8 ISCU ITGA11 ITPRIPL2 JADE1 JAZF1 JDP2 KALRN KAT8 KCNN3 KDM5A KHDRBS1 KIAA0040 KIF1C KLHL29 KPNA4 KPNB1 L3MBTL4 LAMC1 LATS1 LCOR LIN28B LMTK2 LONRF1 LPIN1 LRRC58 LSM3 LSM7 LTN1 LURAP1L LY75 LY75-CD302 LYSMD3 MAN2A1 MAP3K10 MAP3K21 MAP4 MARCHF7 MAST4 MBOAT7 MCPH1 MED13 MED13L MED17 MEX3A MFHAS1 MIB1 MMP14 MOCS3 MORF4L2 MPPED2 MRPL19 MRPL39 MRPS7 MSI2 MSL2 MTERF3 MYD88 MYG1 MYH9 MYO18A NAA10 NAA25 NAV3 NAXD NBEAL1 NCAPD2 NCKAP1 NDRG1 NEDD4L NHLRC2 NLE1 NOTCH2 NR1D2 NSMAF NSMF NUBP1 NUBP2 NUMB NWD1 OPA1 ORMDL3 OSBPL9 OSMR OTUB2 OTUD4 OTULINL PABPC1 PARM1 PCM1 PCYOX1 PDE12 PDE4A PDS5A PDSS2 PDXP PFDN2 PHF10 PHLDA1 PIEZO2 PIK3R1 PILRB PLAGL2 PLEC PLEKHG4 PLPP6 PLXND1 PNRC1 PODNL1 POFUT1 POLR1D PPM1L PPP1R12A PPP2R5A PPP4R4 PPTC7 PRDM2 PRKAA1 PRKCZ PRKRA PRR12 PRRC1 PRRC2B PSMD10 PTAR1 PTPN4 PTPRF PTS PUM1 PURA PWP1 QSER1 QTRT2 RAB14 RAB21 RABEP1 RAD51D RADX RANBP2 RAP1GAP2 RB1CC1 RBM20 RCBTB1 RDH11 REST REV1 RMDN3 RNF114 RNF122 RNF149 RNF24 RNF6 RPL32 RPL37A RPL5 RPN1 RPS6 RRBP1 RSPRY1 SAMHD1 SCRN3 SEC24C SEC61A1 SENP2 SEPTIN11 SERBP1 SERP1 SERPINE1 SERTAD4 SESN1 SESN3 SF1 SF3B4 SGCB SH3PXD2A SH3RF1 SIX4 SLC16A10 SLC23A2 SLC30A7 SLC35A3 SLC35A5 SLC35G2 SLC39A4 SLC44A5 SLC5A3 SLC6A11 SLC7A2 SLC7A5 SLFN5 SMAD5 SMC4 SMG1 SMIM13 SMURF1 SNRNP70 SNRPB SNX30 SOD1 SON SOWAHC SPARC SPAST SPRED2 SPRY2 SPTBN1 SPTBN2 SRRM2 SRSF11 SRSF2 SRSF4 SSH2 STAB1 STAG1 STAT2 STAT3 STC1 STC2 STT3B STXBP1 SYPL1 TAOK1 TARDBP TATDN2 TBC1D5 TEAD1 TEAD2 THAP2 THAP5 THAP6 THRAP3 TIMP3 TIPARP TIPIN TKT TM4SF4 TM9SF2 TMCO1 TMED2 TMED8 TMEM109 TMEM120B TMEM167A TMEM170A TMEM178B TMEM205 TMEM25 TNC TNRC6A TNRC6B TOGARAM1 TOMM5 TP53 TPM4 TPRG1L TPT1 TRERF1 TRIM28 TRIM71 TSLIG3A TSLIG3B TSR1 TTN TUBB TWSG1 TXLNB TXLNG UBAP1 UBE2A UBE2D1 UBE2D4 UBE2E2 UBE2G1 UBE2O UBE2Q1 UBE2Q2 UBE2Z UBE4A UBTD2 UNC13B USP30 USP31 USP42 USP9X UST VEGFA VMA21 VMP1 VPS4A WAC WAPL WASF2 WDR45B XPO1 XPO5 YME1L1 YWHAZ ZBTB18 ZBTB39 ZBTB4 ZBTB5 ZCCHC10 ZCCHC2 ZCCHC7 ZDBF2 ZDHHC16 ZDHHC18 ZER1 ZFAND5 ZFC3H1 ZFYVE27 ZHX1 ZIC2 ZIC5 ZMAT3 ZNF146 ZNF202 ZNF217 ZNF227 ZNF234 ZNF264 ZNF280B ZNF292 ZNF462 ZNF483 ZNF521 ZNF597 ZNF618 ZNF641 ZNF805 ZNF829 ZNF845 ZNFX1 ZXDB
Column: 40104_2024_1008_MOESM4_ESM.xlsx-Common_element_EXCL_OF-EVS-Unnamed_14

Genes (89): ABI2 ACOX1 ADCYAP1R1 ADIPOQ ADM AIMP2 AKAP12 ANAPC16 ANKRD12 APOL6 BAX BTF3L4 CALU CCND1 CDC25A CDS2 CES3 COMMD5 CYB561D1 DENND1B DEPTOR DNAJB4 DNAJC10 DOK2 FAM76A FMC1-LUC7L2 FOXK2 G6PC1 GALNT4 HDLBP IFNLR1 IL6 IMPA1 KLHL12 KLRD1 KPNA1 KRAS LIMA1 LUC7L2 MAPK1 MCMBP MICOS10 MTA2 NCOA4 NKIRAS2 NOL9 NPM3 NTAQ1 NUBP1 OSBP PADI3 PAX6 PCDH10 PCMTD2 PHACTR2 POC1B-GALNT4 POLR1B PPP2R5E RHOH SCARB2 SFT2D2 SGK1 SIX4 SLC2A3 SLC7A14 SNRK SPOCD1 SREBF2 SRP68 STXBP2 TGFB3 THBS2 TMCO1 TMEM167B TMOD3 TSPAN1 TUBB4B UBL3 VAMP3 VANGL1 XPO4 XPR1 ZBTB41 ZCCHC7 ZNF148 ZNF254 ZNF675 ZWINT ZXDA
Column: 40104_2024_1008_MOESM4_ESM.xlsx-Common_element_EXCL_OF-EVS-Unnamed_16

Genes (32): ACVR1 ADAM10 AKT1 ANKRD11 BCL2 CBFB CHD8 GATAD2B GPBP1 GXYLT1 KANSL1 KLHL15 MAX MCOLN2 MYLIP NOLC1 NUCKS1 NUFIP2 PANK3 PRKACA RAC1 REL SHC1 SLC43A3 STK16 TLR3 UBB USP22 VGLL4 YRDC YTHDF1 ZNF644
Column: 40104_2024_1008_MOESM4_ESM.xlsx-Common_element_EXCL_OF-EVS-Unnamed_17

Genes (276): ABCC1 ACLY ACTA2 ACTG1 ACTR2 ACVR2B ADAMTS1 ADNP ADPRH ADSL AHNAK AMD1 ANKFY1 AP1G1 ARID5B ARL5A ARRB2 ASF1A ASNS ATF2 ATL3 AXL AZI2 B4GALNT3 BAG2 BLTP1 BRWD1 CAMTA1 CBX2 CCND2 CDK5RAP2 CEP57L1 CHD1 CHD6 CHEK1 CLCN3 CLIC4 CLNS1A CNOT9 COL1A2 COQ10B CTTNBP2NL DAB2 DCP2 DCTN1 DDX17 DDX51 DHCR24 DHX36 DIAPH1 DLD DMXL2 DNAJC27 DPH6 DPYD DSE DUSP1 E2F2 EDEM3 EIF2AK2 EIF4A1 ELMO1 EMSY EPAS1 EPC1 EPHA2 EPHA4 ETS1 F3 FAT3 FBXL4 FBXO46 FBXO5 FEZ2 FNBP1 FOXK1 FZD6 G3BP1 GABBR1 GALNT11 GFOD1 GTPBP4 GYG1 H2AX HDGF HIPK2 HMGA2 HMGCS1 HNRNPM HOXA9 HPGD HYCC1 HYCC2 INO80D IRAK1 IRF8 KAT2A KAT6A KCNN3 KCTD15 KIF21A KIF3A KLHL24 KMT2D KNTC1 L2HGDH LARS1 LCOR LDAH LENG8 LIG4 LPP LRRC8B LSM14B LYSMD3 MACROH2A1 MARK2 MDM2 METAP2 MICB MID1IP1 MMD MPZL1 MRPL50 MTR MVP MYDGF NCOA5 NCR3LG1 NEMP1 NFE2L2 NFIA NME4 NOP9 NPLOC4 NR3C1 NR3C2 NUP58 OTUD1 OXR1 PAICS PALS1 PAPOLA PAQR8 PCBP2 PCNP PDCD11 PDE3B PDIA6 PDXDC1 PHF14 PIKFYVE PIP5K1B PKD2 PLAGL2 PLEC PPP1CC PPP2CB PPTC7 PRKCB PRNP PRRC1 PRRC2B PSD3 PSIP1 PSME3 PTBP3 PTEN PTPN12 PTPN6 PTPRJ PURB RAB21 RABGGTA RAP2C RAPGEF6 RASD1 RBBP4 RBM12 RBM15B RBM4 RECQL5 RHOV RIC1 RIF1 RIT1 RMP64 RND3 RNF138 RPA2 RPL3 RPL32 RSBN1L SAAL1 SAP30BP SATB2 SBDS SCAF11 SCAMP1 SCAP SCLY SEC11C SH3PXD2A SHOC2 SINHCAF SIRAL1 SKI SLAMF1 SLC10A7 SLC11A2 SLC22A23 SLC2A8 SLC35H1 SLC39A7 SLC46A1 SLC5A3 SLC9B2 SMARCC1 SMC1A SNRNP200 SON SOX9 SRGAP1 SRRM1 SRSF11 SSR1 SSR2 SSTR2 SSX2IP ST6GAL1 SYNE2 TAF7 TAOK3 TAPBP TBC1D14 TBC1D31 TDRD9 TECPR1 TMEM87A TMX1 TMX4 TNFAIP1 TNFRSF10A TOP2B TRA2B TRAM1 TRPS1 TSPAN4 TXLNA U2SURP UBAC2 UBE2N UHMK1 USP13 USP14 USP19 USP28 UTP14C WASHC4 WDR6 WEE1 WIPI2 XIAP XPC YTHDF3 YWHAB YWHAZ ZBTB10 ZDBF2 ZKSCAN1 ZNF292 ZNF580 ZNF680 ZNF704 ZXDB ZZEF1
Column: 40104_2024_1008_MOESM4_ESM.xlsx-Common_element_EXCL_OF-EVS-Unnamed_18

Genes (104): ACVR1C AMOTL2 ATG4C B3GALT5 BEND4 BTF3L4 C1orf216 C2CD4A CASP8 CASTOR2 CBS CD164 CD2AP CDK2 CNTROB COPA CXCR6 CYP27C1 CZIB DCAF17 DCTN5 DNAAF11 E2F3 FGF2 FOXG1 FOXK1 FOXO1 GNAS GNAT1 HCFC2 IGF1R IL7 INA IQGAP1 ITGB8 KCND3 KLF15 LEPROT LRRC58 MAD2L1 MEPE MRPL51 MYRF MYSM1 NDUFS3 NRIP1 PARD6B PDS5A PFKFB2 PGCKA1 PIGM PIK3R1 PIKFYVE PPM1A PPP3R1 PRKCH RAB15 RAB21 RANBP6 RIMS2 RNF216 RPP14 RS1 SAMD8 SERINC3 SHC3 SLC16A1 SLC35G2 SMAD7 SNRPB SORT1 SRRT SRSF11 STON2 TFAM TMEM245 TNKS2 TTK UBE2A UBE2D2 WDR17 WIPI2 YAF2 ZFHX3 ZFP69B ZNF169 ZNF180 ZNF253 ZNF266 ZNF281 ZNF426 ZNF439 ZNF440 ZNF487 ZNF567 ZNF594 ZNF667 ZNF669 ZNF699 ZNF736 ZNF780B ZNF791 ZNF844 ZNRF3
Column: 40104_2024_1008_MOESM4_ESM.xlsx-Common_element_EXCL_OF-EVS-Unnamed_20

Genes (114): ABI3BP ACTA2 ADAM9 ADIPOR2 ANKRD13C ASNS ATP6AP2 BLTP1 BMP2K CA5B CALM1 CAPZA1 CCNI CCNT2 CCT3 CEP350 CFL1 CIRSR CLTC COL12A1 COL1A1 COL3A1 COL6A2 COL6A3 CPED1 CREB1 CTNND1 CUL3 DDI2 DDX3Y DHX15 DIS3L DNER EIF2S1 EIF3L EIF4B ELK3 ENPP2 EXOSC2 FAT1 GAS6 GBE1 GNL1 GON4L HAPSTR1 HIF1A HNRNPUL2 ISCU KBTBD8 KDM1A LOX MAPRE1 MAT2A MSN MT2A MYH9 MYO1C NAP1L1 NBPF10 NDUFB5 NOTCH2 NSD1 NUDT21 PDE4DIP PEG3 PHACTR1 PLS3 PLXNB1 POGZ PPFIA1 PPIL3 PPP1R12A PRC1 PRPF18 PRSS23 PTP4A1 PUM2 RALGAPB RAPH1 RC3H2 RIPK2 ROCK2 RPGRIP1L RPL13A SDC2 SEC23IP SEPTIN11 SEZ6L SIL1 SKA2 SLC25A3 SLC31A1 SMURF1 SOD2 SON STARD13 TACO1 TERF2IP TNRC6B TOP2B TPP2 UBR5 UGP2 VCAN VIRMA VKORC1 WASHC4 WDR20 WDR46 YARS1 YLPM1 YPEL5 YWHAB ZFC3H1
Column: 40104_2024_1008_MOESM4_ESM.xlsx-Common_element_EXCL_OF-EVS-Unnamed_22

Genes (182): ABRACL ACP3 ACSL6 ADAM22 ADGRF1 ARL6IP1 ARL8B BACH1 BASP1 BCL2L13 BUB1 C10orf105 C5orf22 CAB39 CALM1 CARD11 CBX6 CCDC71L CCDC80 CCT2 CDCP1 CDK4 CHAC1 CLCN3 CLIC4 CLIC5 CNDP2 CNOT4 COCH COPA COX17 CRTAP CSTF2 CTDSPL2 CTIF DCK DDX3Y DNAJB9 DNAJC10 DNALI1 DNMT3A DPY19L1 DPY19L4 DPYSL2 DUSP18 EDEM3 ELAVL2 ENPP5 FAM161B FAM241A FKBP5 FXR2 GGA2 GIGYF1 GLIS3 GLO1 GPBP1 GPR137C GPX8 GRWD1 H3C2 HNRNPA2B1 HNRNPF HNRNPU HS3ST5 IER2 IGF1 IGF1R IKBIP IKZF5 ITGA2 KAT2B KDM5A KDM7A KIAA1191 KIF21A LAMA2 LAMTOR1 LCOR LDLR LOC728392 MCM4 MSANTD4 MSL1 MTCH1 MTNAP1 NCOA2 NFAM1 NUCB2 NUFIP2 NUP42 ONECUT2 OPHN1 OR2A4 OSBPL3 OTUD1 PARP15 PCLAF PDE4DIP PEBP1 PHB2 PISD PLAAT5 POTED POU2F1 PPP1R15A PPP1R37 PRKD3 PRRG4 PSMC1 PSME3 PTCD2 PTPDC1 PTPRN2 PUS7L RAB32 RANBP2 RCBTB1 REST RNF157 RNPS1 RPL12 RPS4X RUBCN SAR1A SESN3 SETD5 SETX SF1 SF3B1 SFMBT2 SHISA9 SIPA1L1 SLC16A9 SLC25A46 SLC35F6 SLC39A14 SLC39A6 SLC71A2 SMG1 SOD2 SOX11 SOX4 SPINT2 SPOP STK11IP STRN STS SULT1B1 TAF1B TCF7L2 TNRC6C TP53RK TRA2B TRIAP1 TRIM5 TRMT112 TSC22D2 TSPYL1 TULP3 TWIST1 TXLNA UBE2D3 UBE2G1 UBQLN1 UCP1 UQCC6 XRRA1 YTHDF3 ZEB1 ZIK1 ZKSCAN8 ZMAT3 ZMYM1 ZNF121 ZNF226 ZNF367 ZNF37A ZNF579 ZNF652 ZNF660 ZWINT
Column: 40104_2024_1008_MOESM4_ESM.xlsx-Common_element_EXCL_OF-EVS-Unnamed_24

Paper: PMC10993494 (part 7 of 10)
